Paper: PMC4407632
Gene lists read by software from the paper's tables and supplementary files (Rummagene). Names were converted to human gene symbols, whatever the organism studied; row order is not kept.

Column: MI2015-176726.nxml--Gene
Caption: TLR2, TLR4, TREM1, TREM2, CD14, and MyD88 did not differ between the two groups (**Table 1**)  mRNA expression of inflammatory mediators in the gastric mucosa in relation to H. pylori and cagA statusIL-1βIL-2IL-6IL-10IL-12βINF-γTNF-αMyD88TLR2TLR4TREM1TREM2CD14CD163
Genes (10): IL1B IL10 IL2 TREM1 TLR2 CD14 CD163 IL6 TREM2 TLR4
